Paper: PMC12900708
Source: Rummagene, which extracts columns of genes from supplementary tables. Genes are given as human symbols even where the study used another organism, and not in the table's order.

Column: fonc-16-1727445.nxml-Table_1-Detected_gene
Genes (6): ATR, BARD1, MSH2, MSH6, PDGFRA, TP53
